Source: Rummagene, which extracts columns of genes from supplementary tables. Genes are given as human symbols even where the study used another organism, and not in the table's order.

Genes (5): LTA MCAT NRSN1 TH VHLL
Column: 41597_2025_5740_MOESM1_ESM.xlsx-5_-_Validation_details-ESI_max_sublobe_204c

Paper: PMC12357902
